Paper: PMC13588135
Source: Rummagene, which extracts columns of genes from supplementary tables. Genes are given as human symbols even where the study used another organism, and not in the table's order.

Column: v1.xml-Table_1-Target_mRNA
Genes (14): APOC3, SERPINA1, ALAS1, TTR, PCSK9, AGT, TMPRSS6, F11, ANGPTL3, LDHA, C5, INHBE, PNPLA3, HAO1

Column: v1.xml-Table_1-Target_Protein
Genes (12): AGT, C5, TTR, PCSK9, LDHA, SERPINA1, APOC3, HAO1, ALAS1, ANGPTL3, F11, PNPLA3
